Gene lists read by software from the paper's tables and supplementary files (Rummagene). Names were converted to human gene symbols, whatever the organism studied; row order is not kept.

Genes (17): ANK3 B4GALT7 BLTP3A CCND3 CCNE1 CCNE2 CDKN1A CDT1 LAMP2 MAPK15 OBSCN POLD4 PPP1CC SIVA1 SLC27A4 STK39 XPNPEP1
Column: NIHMS1517596-supplement-7.xlsx-BioID_common-17_common_elements_in_BIOID_and_BioGrid
Caption: showed significant overlap with iPOND data from two different groups (Figures S2G and S2H; **Table S6**)

Genes (26): ANXA2 APEX2 CCNA2 CCNB1 CDC20 CDK2 CDK4 CDK5 CDKN2A CUL5 CYFIP1 DTL EEF1A1 GNPDA1 HDAC1 HLTF PCLAF PFKM PLAA RAD51 RPA3 RPSA SPRTN UBE2D3 WARS1 WRNIP1
Column: NIHMS1517596-supplement-7.xlsx-BioID_common-26_common_elements_in_BIOID_BioGrid_and_Mol_cell
Caption: showed significant overlap with iPOND data from two different groups (Figures S2G and S2H; **Table S6**)

Genes (68): AARS2 ACAA2 ACAD9 ACADM ACOT9 ACTBL2 AK4 ALDH9A1 ANXA1 ARG1 AZGP1 CALML5 CHRAC1 COPE CSTA DCD DECR1 DMD DSG1 DSP EARS2 ECI2 ERAL1 ETFB FH GATD3 GFM2 HDHD5 HINT1 HSDL2 IARS2 IBA57 IDH2 IDH3B JUP LGALS7 LYZ MCCC2 MMUT MRPS31 MTHFD2 NDUFAF3 NFS1 NIPSNAP1 NIPSNAP2 PDCD5 PDK3 PIP POF1B POLR2H PPA2 RAB21 RARS2 RPLP1 RPLP2 S100A7 S100A8 SERPINB12 SLC25A6 SUCLA2 TARS2 TBCA TGM1 TGM3 TST TUBB3 UFM1 VTA1
Column: NIHMS1517596-supplement-7.xlsx-BioID_common-68_common_elements_in_BIOID_and_cell_reports
Caption: showed significant overlap with iPOND data from two different groups (Figures S2G and S2H; **Table S6**)

Genes (375): AAMP AAR2 ABCD3 ABCF1 ACOT7 ACSL3 ACSL4 ACTB ACTN4 ACTR1B ACTR3 ADAR AFG3L2 AGAP3 AGK AGPS AIMP2 AIP AKAP9 ALDH3A2 AP1G1 AP2A2 APRT ARF3 ARF4 ARL1 ARL3 ARMC6 ARMCX3 ARPC2 ARPC4 ARPC5 ATAD1 ATAD3A ATM ATP1A1 ATP5MF ATP6V1H ATR AURKB BABAM2 BAG2 BAG6 BAZ2A BLM BLVRA BZW2 CAND2 CAPZA1 CAPZA2 CAPZB CARS1 CBR1 CBS CCDC47 CD2BP2 CDC123 CEP290 CIAO1 CKAP4 CLPX COPG1 COPG2 COPS2 COPS4 CPNE1 CPOX CPSF1 CPSF3 CRKL CSK CSNK2A1 CSTB CTBP1 CTBP2 CTNND1 CTPS1 CTSD CWC15 CYC1 CYRIB DARS1 DBN1 DCAF7 DCTN1 DCXR DDOST DDX10 DDX19A DDX20 DDX31 DDX39A DDX39B DDX3X DHX38 DLGAP5 DNAJB6 DNAJC11 DNAJC9 DOCK7 DPYSL2 DRG2 DSCC1 DYNC1LI1 ECT2 EEF1A2 EIF2S3 ELP1 EMC1 ERLIN2 ESYT1 EXOSC3 EXOSC4 FAR1 FBXL12 FKBP5 FLNC FOXC1 FOXK2 FSIP2 GALK1 GBF1 GLUD1 GNAI3 GNB1 GNB2 GNE GNL2 GPD2 GPKOW GPX4 GSTO1 GTF2B GTF3C5 H2AZ1 HEATR1 HIRIP3 HNRNPA1 HNRNPC HSD17B12 HSPA14 HSPA1A HSPA4L HSPA5 HSPB1 IDE IDH1 IDI1 IFT27 IGF2BP3 ILKAP INTS1 INTS11 INTS13 INTS7 IPO8 IPO9 IQGAP1 KDM1B KDM5A KMT2A KNTC1 KPLCE KPNA3 LANCL1 LAS1L LIG3 LYPLA2 MACF1 MAD2L1 MAGOHB MAP1B MAP2K3 MAP7D3 MAPK1 MAPK14 MAPK3 MAT2A MAT2B MAVS MGST3 MMS19 MOGS MORF4L1 MPG MPP1 MRPL17 MT-CO2 MTA3 MTOR MTR NASP NBN NCDN NDUFA10 NDUFA9 NLE1 NME2 NOL11 NOP2 NOSIP NPEPPS NPLOC4 NSDHL NSF NTPCR NUBP2 NUP155 NUP205 NUP50 NUP54 OSBP OSGEP OXSR1 PABPC1 PAF1 PAFAH1B3 PARG PARK7 PBX1 PDIA3 PDIA6 PDXP PFAS PFKL PGP PKM PKP1 PLEC POLDIP3 POLE2 POLR1A POLR1C POLR2B POLR2L POLR3A POP1 PPP1CA PPP2CB PRKAG1 PRMT2IP PRMT5 PRPF40A PRPS1 PRPS1L1 PRPSAP2 PSMA2 PSMA3 PSMA5 PSMA7 PSMB3 PSMB6 PSMC2 PSMD13 PSMD14 PSMD2 PSMD4 PSMD7 PSMD8 PTPN1 PURA PYCR3 QKI RAB10 RAB1A RAB1B RAB5C RAB6A RAB7A RAC1 RAD51C RAE1 RALY RAP1B RBM15 RBM22 RBM26 RBM28 RBM33 RECQL REXO4 RIC8A RMI2 RO60 RPL10 RPL26 RPL32 RPL36 RPLP0 RPN2 RPP30 RPS11 RPS24 RPS26 RPS27 RPS28 RPS29 RRBP1 RTCA RTEL1 SACM1L SAMHD1 SAR1A SDE2 SEC11A SEC24C SEC61A1 SEC63 SETX SIRT1 SKP2 SLC1A5 SLC25A11 SLC25A13 SMARCE1 SNRPA SNRPB SNRPE SNRPF SNX2 SPART SRM SRPRA SRPRB SRR STAU1 STT3A STUB1 SUMO2 TBCD TBL2 TBP TECR TES TEX10 TFRC THAP11 THOC3 THOC5 TIAL1 TIGAR TLK2 TOMM40 TP53BP1 TPX2 TTC4 TTN TUBB2A TUBG1 TWF2 TXNDC5 UAP1 UBA2 UBC UBE2L3 UBE2S UBE2V1 UBE3C UGDH USP48 USP9X VAPB VPS26A VPS4A WDR70 XRCC3 YTHDF2 YWHAH ZC3H4 ZC3HAV1L ZFP91 ZNF189 ZNF483 ZNF721 ZNF770
Column: NIHMS1517596-supplement-7.xlsx-BioID_common-379_common_elements_in_BIOID_and_Mol_cell
Caption: showed significant overlap with iPOND data from two different groups (Figures S2G and S2H; **Table S6**)

Genes (396): AASDHPPT ABCE1 ABCF2 ACACA ACACB ACAT1 ACAT2 ACP1 ACTR2 ADRM1 ADSL AHCY AHSA1 AIFM1 AIMP1 ALDH18A1 ALDH1B1 ALDH2 ALDH7A1 ALYREF AP2B1 AP3D1 API5 ARCN1 ARPC3 ASNS ATP2A2 ATP5F1A ATP5F1B ATP5F1C ATP5PB ATP5PO ATP6V1A ATXN10 BANF1 BCCIP BLMH BOLA2 BUB3 C1QBP CACYBP CAD CAND1 CANX CASP14 CBX3 CCT2 CCT3 CCT4 CCT5 CCT6A CCT7 CCT8 CDC37 CDC5L CDK1 CDSN CFL1 CHCHD3 CKB CLTC CMAS COPA COPB1 COPS3 CORO7 CPNE3 CSE1L DARS2 DCTN2 DDX1 DDX17 DDX21 DDX5 DDX54 DDX6 DEK DHX30 DIS3 DLAT DLD DNAJA1 DNAJA2 DNAJB1 DNAJC7 DNM2 DPYSL5 DUSP3 DYNC1H1 EEF1B2 EEF1D EEF1E1 EEF1G EEF2 EFTUD2 EIF3F EIF3I EIF4A1 EIF4A3 EIF4G1 EIF6 ELAVL1 EMD EPRS1 ERH ETFA FABP5 FAF2 FANCI FARSA FARSB FASN FASTKD2 FASTKD4 FLNA FLNB FUBP3 GART GCN1 GFM1 GLMN GLO1 GLRX3 GMPS GRHPR GSTP1 H1-2 H1-4 H3C1 H4C1 HAT1 HDGFL2 HEATR3 HNRNPA2B1 HNRNPA3 HNRNPAB HNRNPD HNRNPF HNRNPH1 HNRNPH3 HNRNPK HNRNPL HNRNPM HNRNPR HNRNPU HPRT1 HSD17B10 HSP90AA1 HSP90AB1 HSPA4 HSPA8 HSPA9 HSPD1 HSPH1 IGF2BP1 ILF2 ILF3 IMMT IMPDH2 IPO4 IPO5 IPO7 IRS4 KHSRP KPNA2 KPNB1 LAP3 LDHB LIG1 LMNB1 LONP1 LRPPRC LRRC47 LRRC59 LTA4H LYPLAL1 MAP4 MATR3 MCCC1 MCM2 MCM3 MCM5 MCM6 MDC1 MIF MORC3 MRE11 MRI1 MTCH2 MTHFD1 MTHFD1L MYH10 MYH9 MYL6 NACA NAMPT NAP1L1 NDUFS1 NDUFS2 NDUFV2 NME1 NONO NOP56 NPM1 NSUN2 NUCLEOLIN NUDC NUDT21 NUP93 OAT OGDH OLA1 PAICS PC PCBP1 PCBP2 PCCA PCCB PCK2 PCMT1 PDCD6IP PDHA1 PDHB PDHX PFDN2 PGD PGRMC1 PHB1 PHB2 PHGDH POLE3 PPM1G PPP2R1A PRDX1 PRDX2 PRDX5 PRPF19 PRPF8 PSMA4 PSMA6 PSMB1 PSMB4 PSMB5 PSMC1 PSMC3 PSMC4 PSMC5 PSMC6 PSMD1 PSMD11 PSMD12 PSMD3 PTBP1 PYCR1 PYCR2 PYGL RACK1 RAD50 RAN RANBP1 RANGAP1 RARS1 RBBP4 RBBP7 RBM14 RBM39 RBMX RCC1 RCC2 RNASEH2A RNASEH2B RNASEH2C RNH1 RPL10A RPL11 RPL12 RPL13 RPL14 RPL15 RPL17 RPL18 RPL21 RPL22 RPL23 RPL23A RPL24 RPL27 RPL27A RPL28 RPL29 RPL3 RPL31 RPL34 RPL35 RPL35A RPL38 RPL4 RPL5 RPL6 RPL7 RPL7A RPL8 RPL9 RPN1 RPS10 RPS12 RPS13 RPS14 RPS15A RPS16 RPS18 RPS19 RPS2 RPS20 RPS23 RPS25 RPS3 RPS3A RPS4X RPS5 RPS6 RPS7 RPS8 RPS9 RTRAF RUVBL1 S100A9 SAE1 SAMM50 SCML2 SDHA SDHB SEC22B SEC23A SERBP1 SF3A1 SF3B3 SFPQ SHMT2 SLC25A1 SLC25A3 SLC25A5 SLIRP SMC1A SMC3 SNRNP200 SNRPD3 SRP54 SRP9 SRSF2 SRSF3 STIP1 STOML2 STRAP SYNCRIP TAGLN2 TARDBP TBCB TCP1 TIMM44 TIMM50 TLK1 TMPO TOR1AIP1 TRAP1 TRIM28 TRIR TUBB TUBB4B TUBB6 TUFM TXN UBA1 UBE2M UBXN1 UNC45A UQCRC1 UQCRC2 USP7 VCP VDAC1 VDAC2 VDAC3 VIM VPS35 VRK1 WDR1 XPO1 XPO5 XPOT YWHAB YWHAE YWHAG YWHAQ YWHAZ ZW10
Column: NIHMS1517596-supplement-7.xlsx-BioID_common-400_common_elements_in_BIOID_Mol_cell_and_cell_reports
Caption: showed significant overlap with iPOND data from two different groups (Figures S2G and S2H; **Table S6**)

Genes (1035): A2M A2ML1 AASS ABCA5 ABCB7 ABCC11 ABHD12 ABLIM3 ABR ACAA1 ACAD10 ACBD3 ACOT8 ACSL1 ACSL5 ACSM6 ACSS3 ACTC1 ACTG2 ADAM2 ADAM33 ADAM9 ADAMTS8 ADAMTS9 ADAMTSL3 ADCK2 ADCY10 ADGB ADGRL3 ADGRV1 ADH5 ADRA2A AGBL3 AGRN AHCYL1 AIFM2 AK6 AKAP10 AKAP11 AKIP1 AKR7L ALDH1A2 ALDH6A1 ALG1 ALKBH8 ALMS1 ALOX12B ALOX15B ALS2 AMOTL1 AMT AMY1A ANGPT4 ANGPTL7 ANO9 ANXA4 APBB1 APMAP APOD APOL2 APOOL AQP7 ARAF ARF5 ARF6 ARFGEF2 ARHGAP15 ARHGAP20 ARHGAP23 ARHGAP30 ARHGAP31 ARHGEF12 ARHGEF19 ARHGEF40 ARL5B ARL8A ARL8B ARMC9 ASAP2 ASB15 ASB6 ASCC3 ASS1 ATOSA ATP1B3 ATP2A1 ATP2B3 ATP2C1 ATP5MK ATP6AP1 ATXN7L2 AUP1 B2M BAIAP2L1 BAZ2B BBC3 BBS12 BBS9 BCL2L14 BCORL1 BICRA BPIFA1 BPIFB1 BRAP BRPF3 BSG BTBD19 BTN1A1 C17orf75 C3 C3orf62 C9 CABP7 CALML3 CAMK2A CAMK2D CAMSAP2 CANT1 CARD10 CARMIL1 CASP12 CASS4 CAT CBLB CBR3 CCAR2 CCDC14 CCDC146 CCDC175 CCDC184 CCDC54 CCDC77 CCDC85A CCDC88A CCDC93 CCND2 CCSER1 CCT6B CD84 CDC42BPA CDC42EP1 CDH17 CDIPT CDK12 CDK16 CDKAL1 CDKL1 CEACAM8 CEBPD CELA2A CENPE CENPM CEP128 CEP131 CEP152 CEP85L CEPT1 CFAP298 CFAP95 CGAS CGN CHAD CHCHD5 CHD5 CHD6 CHP1 CHPF CHTF8 CHUK CHURC1 CIAO2B CIMIP2B CISD1 CISD2 CLCN4 CLCN7 CLEC12A CLEC12B CLEC1B CLIC2 CLIP1 CLNS1A CMC1 CMYA5 CNDP2 CNGA3 CNP CNTNAP4 CNTRL COG7 COL1A1 COL1A2 COL6A3 COMMD2 COMT COPZ1 COQ8A COX6C COXFA4 CPA2 CPS1 CPT1A CPT1C CPVL CR1 CROT CRY2 CSMD1 CSRNP1 CSRP2 CST4 CTNNA3 CTPS2 CTSA CUBN CUTA CYB5R1 CYP3A4 CYP4F22 CYRIA DAAM1 DAPK2 DBF4B DCAKD DCK DDX3Y DENND5B DERA DGKE DGKI DGKZ DHCR7 DHRS4 DHRS7B DIPK1B DIRAS2 DLK1 DLL1 DMBT1 DMGDH DMXL1 DNAH1 DNAH2 DNAH6 DNAH8 DNAH9 DNAJB2 DNAJB4 DNASE2B DNHD1 DNM1 DPEP2 DPF1 DPM1 DR1 DRC10 DRC4 DROSHA DSC3 DSG3 DSTN DUSP15 DZIP3 EEPD1 EGFL7 EHD1 EHD4 EIF1 EIF2D EIF4ENIF1 EIF5A2 ELAVL2 ELF5 EMC8 ENPP1 ENTPD4 ERP44 ESRP2 ESYT2 EVPL EYA2 FABP3 FAHD1 FAHD2A FAHD2B FAM162A FAM186B FAM187A FAM81A FAM91A1 FAR2 FAS FASTKD5 FBN2 FBXO21 FBXW11 FDPS FDXR FFAR3 FGD6 FGFR1 FGFR4 FHOD1 FKBP7 FKBP8 FLVCR1 FN3KRP FNDC3A FOCAD FOLR3 FOXI2 FOXRED2 FPR2 FREY1 FRMD4B FYB1 G6PD GAA GABRG1 GALNS GALNT12 GANAB GANC GAPDHS GAREM1 GASK1B GATD1 GBP7 GCAT GCDH GDA GDPD3 GEMIN2 GEMIN7 GET3 GET4 GGH GGT7 GLA GLB1 GLG1 GLIPR2 GLT8D1 GMDS GMPPA GMPPB GNA11 GNA13 GNAI1 GNAI2 GNAT1 GNB3 GNPDA2 GOLGA4 GOLGA6L1 GOLGA8B GOLGB1 GPC1 GPN3 GPRC6A GPX8 GRIA2 GRK4 GSDMA GSE1 GUCA1A GXYLT1 GYG1 H1-6 H2AC12 H2BC1 H2BC11 H2BC12 H3-5 HACL2 HAL HAX1 HBA1 HBB HBD HBE1 HDDC2 HECTD1 HERC1 HERC2 HIGD1A HINT3 HIPK2 HIVEP2 HIVEP3 HLA-A HLA-B HLA-C HM13 HMCES HMGCL HMOX2 HMSD HNRNPA1L2 HNRNPCL2 HOOK3 HOXB5 HPS3 HRH3 HSD17B11 HSD17B7 HSDL1 HSPA2 HUNK HYDIN IDH3G IFT122 IGF1R IGF2R IKBKB IKBKG IL3RA IL6 IL6R ILK IMPA1 INF2 INHA INPP4A IQCJ IQSEC1 IRAG2 IRAK1 ITGA10 ITGAE ITGB6 ITPA JPH3 KCNAB3 KCNC4 KCNT2 KDM8 KIAA1586 KIF17 KIF2B KIF3C KIF5C KIR2DS3 KLHDC7B KLHL33 KLHL36 KLRF2 KMT2C KMT2D KRTAP4-2 LACRT LACTBL1 LAGE3 LAMA1 LAMA2 LAMB2 LAMTOR1 LAMTOR3 LAMTOR4 LCLAT1 LCN1 LCP1 LDAH LDHC LDLRAD2 LEKR1 LGALS1 LONRF1 LPCAT1 LPGAT1 LPL LPO LRP1 LRP1B LRPAP1 LRRC8D LRRC8E LRRIQ4 LRRTM2 LRTM3 LSM10 LSM12 LSM4 LTBR LTF LTN1 LVRN LYST MADD MALRD1 MAP2K2 MAP2K6 MAST3 MAST4 MBNL1 MCAT MCC MCU ME1 MEAK7 MED12L MEF2D MEGF10 MEGF8 METTL2B METTL9 MFGE8 MFSD12 MGAT2 MICAL2 MIEF1 MIER3 MIMS1 MLEC MLKL MLX MOCS1 MPC1 MPDU1 MPDZ MRC1 MROH2A MRPL14 MSH4 MTCH1 MTMR6 MTPAP MUC6 MUCL1 MUL1 MYCN MYEF2 MYH11 MYL12A MYO10 MYO15A MYO3A MYO7B MYPN NAGK NALCN NAT1 NBEAL1 NCCRP1 NCKAP5L NCLN NCOA1 NDST4 NDUFA11 NDUFA5 NDUFA6 NDUFA8 NDUFAF2 NDUFAF4 NDUFB10 NDUFB4 NDUFS7 NEK7 NELL2 NEU1 NEURL4 NEUROG2 NFE2 NFYC NIBAN1 NIPA1 NIT1 NKIRAS1 NKIRAS2 NLRP1 NLRP4 NME3 NME6 NMRAL1 NOS1 NOTCH1 NOTCH2 NPRL2 NPTN NR2E1 NR3C1 NRAS NRSN2 NRXN1 NSFL1C NT5C3A NUDCD2 NUDT1 NUDT10 NUDT11 NUMBL NUP210L NUTM2G NYNRIN OCLN OCRL OLFM4 OLFML2B OPA3 OR13F1 OR4K15 OR52B6 OR8D4 OTULIN OXA1L OXSM OXTR PABPC3 PALD1 PARP15 PARP4 PARS2 PBDC1 PCDH11Y PCDHB12 PCDHB4 PCDHGB2 PCDHGC4 PCID2 PCNT PCNX2 PCSK5 PDCD2L PDCL PDE4A PDE4DIP PDE6B PDIA5 PDP1 PELO PEPD PFN2 PGAM2 PGM2 PGM3 PGRMC2 PHLDA2 PHLDA3 PIK3CA PIPOX PIWIL3 PIWIL4 PKD1 PLCB2 PLCH2 PLCXD2 PLEKHA1 PLEKHA7 PLEKHH1 PLOD1 PLOD2 PLOD3 PLS1 PLXNA2 PMM2 PNKD PNRC1 POLR2D POLR3H POMGNT1 PON2 POTEE PP2D1 PPAT PPL PPM1A PPM1F PPP1R21 PPP1R35 PPP2R2A PPP3CA PRAF2 PRAMEF14 PRAMEF26 PREX1 PRKAA1 PRKAA2 PRKAB1 PRKCA PRKCI PROCR PROS1 PROX2 PRPS2 PRPSAP1 PRRT4 PRSS3 PRSS41 PSD3 PTAR1 PTGES2 PTGR3 PTOV1 PTPMT1 PTPN12 PTPN13 PTPN5 PTPRR PTRH2 PWWP2B PXMP4 PYGB PZP QSOX1 QTRT2 RAB13 RAB14 RAB18 RAB29 RAB2A RAB31 RAB34 RAB35 RAB3B RAB42 RAB5A RAB5B RAB8A RAB9A RABGGTA RABIF RABL3 RAC3 RAD51B RAI14 RALA RAMP1 RANBP17 RAP2A RAP2C RAPGEF3 RASAL2 RASD2 RASGRF2 RB1CC1 RBL2 RBM6 RBMXL1 RBP3 RD3L RDH13 RDH14 RELT RFX1 RGS18 RGS6 RHBDD2 RHEB RHOG RHOT1 RHOT2 RIMBP3 RIMS1 RIMS2 RIOK3 RLIG1 RNASE11 RNASEL RNF123 RNF148 RNLS RP1 RP2 RPS17 RPTOR RRAGA RRAGC RRAS2 RTCB RTKN2 RTL9 RUBCN RUFY1 RUNDC1 RWDD1 RYR3 SACK1B SACS SALL2 SARS2 SCAMP3 SCAMP4 SCG2 SCN10A SCO1 SCO2 SEC61B SELENBP1 SEMA4C SERPINA12 SERPINB3 SERPINB6 SERPINB8 SERPINH1 SF3B6 SFXN1 SFXN2 SFXN4 SGMS1 SGO2 SH3PXD2B SHMT1 SHROOM3 SIAE SIPA1L3 SIRPB1 SIRT6 SKA3 SLC12A5 SLC22A11 SLC22A2 SLC25A10 SLC25A12 SLC25A15 SLC25A18 SLC25A19 SLC25A20 SLC25A21 SLC25A24 SLC25A25 SLC25A32 SLC25A36 SLC25A39 SLC25A4 SLC26A7 SLC2A1 SLC35B1 SLC35E1 SLC35F2 SLC37A2 SLC38A10 SLC3A2 SLC44A4 SLC45A2 SLC4A4 SLC4A9 SLC6A1 SLC6A9 SLC8A1 SLC9B2 SLCO2B1 SLMAP SMAD1 SMAD3 SMG1 SMPDL3B SNORC SNPH SNRK SNX13 SNX27 SNX6 SNX8 SOX8 SP110 SPATA2L SPATA31A6 SPCS3 SPIRE2 SPMIP7 SPTLC1 SRFBP1 SRPX SSR1 SSR3 SSR4 SSX5 STAB2 STAC2 STARD5 STARD8 STAT1 STEAP3 STIM1 STIM2 STK26 STK32C STK36 STOM STX16 STX17 SULT1A1 SUPT4H1 SVOP SYCP1 SYCP2 SYNE2 SYPL1 SYT3 SZT2 TAF1 TBC1D30 TBC1D8B TCAF1 TCEANC TCFL5 TDRD12 TDRKH TEC TENM2 TENM3 TET1 TFAP2A TFB1M TFEB TGM2 THADA THTPA THUMPD3 TIAM1 TIMM17B TIMM23 TIMMDC1 TM2D3 TM7SF2 TMCC1 TMCC3 TMCO1 TMED1 TMED10 TMEM11 TMEM126A TMEM177 TMEM219 TMEM223 TMEM263 TMEM265 TMEM33 TMEM70 TMEM94 TMEM97 TMLHE TMT1A TMTC3 TMX3 TNFRSF18 TNIP2 TNPO2 TNRC6B TNS1 TOMM20 TOMM22 TOP3B TOPAZ1 TPD52 TPP1 TPSAB1 TRABD TRADD TRAF4 TRAPPC12 TRAPPC3 TRAPPC4 TRAPPC5 TRIM11 TRIM39 TRIM56 TRIM72 TRIO TRIP13 TRMT112 TRMT61B TRPA1 TSPAN6 TSPYL6 TSSK1B TTBK1 TTC21A TTC5 TTC7B TUBA1C TUBA4A TUBAL3 TUBB2B TUBB4A TXNDC9 TXNL4A UBAC2 UBE2J1 UGGT1 UGT3A2 ULBP3 ULK4 UMPS UNC79 UPK3BL1 UQCC2 UQCC5 UQCRFS1 USP13 USP17L13 USP17L3 VAT1 VN1R5 VPS11 VPS13C VPS13D VPS26B VPS4B VSIG8 VWA3B WBP2 WDR62 WDR72 WNK2 WNT4 XDH YIF1A YIPF5 YME1L1 YPEL3 ZBTB41 ZDHHC9 ZFAND1 ZFAT ZFP57 ZFYVE9 ZG16B ZMYM6 ZNF106 ZNF224 ZNF404 ZNF428 ZNF572 ZNF695 ZNF701 ZNF77 ZNF789 ZNF791 ZNF836 ZNF875 ZNG1B ZNG1F ZPR1 ZSCAN5A
Column: NIHMS1517596-supplement-7.xlsx-BioID_common-1066_elements_included_exclusively_in_BIOID
Caption: showed significant overlap with iPOND data from two different groups (Figures S2G and S2H; **Table S6**)

Genes (1637): A2M AAGAB AASS ABCA10 ABCA5 ABCA6 ABCB10 ABCB5 ABCC11 ABCC2 ABCC5 ABCD2 ABHD12 ABHD13 ABRAXAS2 ACAA1 ACAD8 ACADSB ACOT8 ACSL1 ACSL6 ACSM2B ACSM4 ACSS1 ACTC1 ACTG1 ACTL7B ACTL9 ACTN3 ADAM19 ADAM32 ADCY1 ADCY10 ADGRB2 ADGRE3 ADGRF4 ADH1A ADM ADSS1 AFAP1L1 AGAP1 AGPAT5 AHCYL1 AHDC1 AHNAK2 AHRR AK6 AKAP10 AKAP4 ALDH16A1 ALDH1A2 ALDH6A1 ALG1 ALG6 ALKBH4 ALMS1 ALPI AMDHD1 AMH AMIGO2 AMOTL1 AMT ANGPTL4 ANKFN1 ANKH ANKRD13A ANKRD13B ANKRD17 ANKRD18A ANKRD30B ANO4 ANTXRL AOC2 AP2S1 AP4E1 APBB1 APMAP APOD APOH APOL2 APOM APOOL ARAF ARAP2 ARAP3 ARC ARF5 ARF6 ARHGAP29 ARHGAP30 ARHGDIB ARHGEF12 ARHGEF2 ARHGEF40 ARL13B ARL6 ARL8A ARL8B ARMC1 ARMCX1 ARNT ARNT2 ARRDC4 ASGR2 ASIC3 ASS1 ASXL1 ATAD3C ATF7IP2 ATG101 ATG3 ATG4B ATL3 ATOSA ATP10D ATP13A2 ATP1B3 ATP23 ATP2B1 ATP2B3 ATP5MG ATP5MK ATP6V1B2 ATP8A1 ATP8B4 AUP1 AURKA AURKC AVL9 AXIN2 B4GALT3 BACH1 BAG4 BAG5 BBS9 BFSP1 BICD1 BICDL2 BIK BIRC2 BIRC6 BLOC1S2 BLTP2 BMAL2 BMF BMPR1A BOLA1 BPIFA2 BSG BTBD8 BTN2A1 BTRC C17orf75 C2 C3 C3orf62 C6orf120 C7 CACNA1D CACNA1G CACNA1S CACNA2D1 CACNA2D2 CACNG5 CACNG6 CADM1 CALML6 CALR3 CAMK2A CAMK2D CAMKV CAPN1 CAPN14 CAPN15 CAPN5 CASD1 CASP10 CAT CAV2 CBR3 CBR4 CCDC127 CCDC141 CCDC15 CCDC157 CCDC158 CCDC160 CCDC169 CCDC170 CCDC175 CCDC18 CCDC181 CCDC80 CCDC83 CCDC88C CCDC89 CCDC97 CCHCR1 CCL8 CCNB1IP1 CCND2 CCPG1 CCR1 CCZ1B CD320 CD4 CD5L CD93 CDC42 CDC42BPA CDC42BPB CDC42BPG CDC42EP1 CDH18 CDH23 CDH3 CDH5 CDIPT CDK10 CDK3 CENPA CEP112 CEP135 CEP152 CEP162 CEP76 CEPT1 CES1 CFAP298 CFAP43 CFAP44 CFAP54 CFAP58 CFAP65 CFAP70 CGAS CGNL1 CHD6 CHMP4C CHRDL1 CHST13 CHTF8 CHUK CIAO2B CILP CISD1 CKM CLCF1 CLDN25 CLDND1 CLEC1B CLNS1A CLOCK CLPP CLPTM1 CLU CMYA5 CNDP2 CNGA4 CNIH4 CNOT8 CNP CNPPD1 CNTN2 COA7 COG1 COG2 COL11A1 COL16A1 COL19A1 COL2A1 COL3A1 COL4A2 COL6A1 COL6A3 COL6A5 COMMD2 COMMD4 COMT COPZ1 COQ5 COQ8A CORO2B COX11 COX20 COXFA4 CPAMD8 CPLANE1 CPNE9 CPS1 CPSF4L CPT1A CPVL CR1 CRACD CRNN CROT CRYZL1 CSF3R CSMD3 CSNK1A1L CSRP1 CSRP2 CTDP1 CTNNAL1 CTPS2 CTSB CTU1 CUBN CUL9 CUX2 CYB5R4 CYBC1 CYP11B1 CYP20A1 CYP21A2 CYP4F12 DBF4B DCAKD DCBLD2 DCDC2C DCLK2 DCP1A DCP1B DCP2 DCT DCTD DCTN6 DDIAS DDO DDR2 DDX3Y DDX60L DECR2 DENND3 DENND4A DENND4C DENND6A DERL2 DHCR24 DHCR7 DHDH DHH DHRS4 DHRS7B DICER1 DIP2B DIRAS2 DISP1 DLG2 DLGAP2 DLK1 DMAC2 DMBX1 DNAH1 DNAH10 DNAH12 DNAH17 DNAH2 DNAH7 DNAH8 DNAH9 DNAI3 DNAJA4 DNAJB13 DNAJC13 DNM1 DNPH1 DOCK3 DOCK8 DPF1 DPM1 DPYSL4 DSC2 DSC3 DSG3 DST DSTN DUSP19 DVL3 DYNLRB2 DYNLT1 EBP ECHDC2 EDRF1 EEF2K EFCAB12 EFCAB5 EFHD2 EGLN1 EHD1 EHD4 EIF1 EIF2AK1 EIF2B3 EIF2D EIF4EBP3 EIF5A2 ELAPOR2 ELL2 ELOB EMC10 EMC2 EMC4 EMC7 EMC8 EML5 EML6 EMSY ENO3 ENO4 EPG5 EPHA4 EPHB4 EPM2AIP1 EPPK1 EPS8L3 EQTN ERC2 ERGIC1 ERGIC3 ERN1 ERN2 ERP44 ESM1 ESYT2 ETFBKMT ETS1 EVA1B EVI5 EXD3 EYS F5 F7 FAAP20 FABP6 FAHD1 FAHD2A FAHD2B FAM193A FAM194C FAM199X FAM209A FAM91A1 FAS FASTKD5 FAT1 FBLN2 FBLN7 FBXL20 FBXO30 FBXO40 FBXO42 FBXW11 FBXW5 FCAMR FDFT1 FDPS FDXR FECH FGD5 FGF11 FGF8 FGR FHAD1 FHL5 FILIP1 FKBP15 FKBP8 FLOT1 FMN1 FN3KRP FNDC3B FOXRED1 FPGS FPGT FRAS1 FRMD4B FRMD7 FRMPD2 FRMPD4 FTCD FTSJ1 FUCA2 FYCO1 FZD9 G2E3 G6PD GAA GABBR2 GABPB2 GABRA5 GALNT1 GALNT14 GANAB GARNL3 GAS2 GAS2L2 GATB GATM GCAT GCDH GDAP1 GET1 GET3 GGNBP2 GID8 GIPR GLA GLB1 GLCCI1 GLDN GLG1 GMCL2 GMDS GMPPA GMPPB GNA13 GNAI1 GNAI2 GNAQ GNB1L GNB3 GNPAT GOLGA3 GOLGA4 GOLGB1 GOLIM4 GOLPH3 GOLPH3L GPAM GPAT4 GPC1 GPD1 GPD1L GPN1 GPR107 GPR152 GPR161 GPR179 GPR82 GPRIN1 GPX7 GPX8 GRAMD1A GRIA3 GRIK1 GRIN2A GRK3 GRK4 GRM4 GRM8 GRXCR2 GSDMA GSDMD GSK3B GTF2IRD1 GTF2IRD2B GTPBP2 GTSF1L H1-5 H1-6 H2AC12 H2AC6 H2BC11 H2BC12 H2BC17 H2BC21 H3-5 HACD2 HACL2 HAGH HAPLN2 HAX1 HBD HDDC2 HDIP1 HEATR5A HEATR9 HECTD1 HELZ HIGD1A HIP1R HIVEP1 HIVEP3 HLA-A HLA-B HLA-C HM13 HMCES HMCN1 HMGCS1 HMOX2 HMX1 HNRNPCL2 HOOK1 HOOK3 HRH1 HSD17B11 HSD17B8 HSDL1 HSPA12A HSPA1L HTRA4 HTT HYAL4 HYOU1 IDH3G IFI16 IFI35 IFNA10 IFT140 IGBP1 IGDCC4 IGF2BP2 IGFBP5 IGFBPL1 IGFN1 IGIP IGLL5 IGSF21 IGSF3 IKBKB IKBKG IL17RC IL17RD IL1RAP IL25 IL2RB ILK IMPA1 IMPACT INMT INPP4A INPP5D INSC IQCN IQGAP3 IRAK1 IRF3 IRGM ISOC2 ISYNA1 ITGAV ITGB2 ITPA ITPK1 ITPR1 IZUMO1 JADE1 JAG2 JAKMIP2 JMJD1C JMJD4 KAT6B KCNK16 KCNMA1 KCNQ1 KDR KHDRBS2 KIF13B KIF18A KIF1C KIFAP3 KLF13 KLF4 KLHDC9 KLHL10 KLHL14 KLHL29 KLHL31 KLHL36 KMT2C KMT2D KNL1 KPNA4 KRTAP1-1 KRTAP10-7 KRTAP12-1 KRTAP19-2 KRTAP4-8 KRTAP5-1 KRTAP5-3 KRTAP5-6 KRTAP5-7 KRTAP5-8 KRTAP5-9 KRTAP9-3 KRTAP9-7 KTI12 L2HGDH LAGE3 LAMA4 LAMB3 LAMP3 LANCL2 LAYN LCA5L LCE1E LCE3A LCN1 LCORL LDLR LGI2 LHFPL4 LHX6 LIAS LIMA1 LONRF2 LPCAT1 LRFN1 LRP1 LRP1B LRP2BP LRRC1 LRRC39 LRRC57 LRRC58 LRRC69 LRRC8B LRRD1 LRRIQ1 LSM12 LTBP1 LTBP2 LTBP3 LTN1 LUZP2 LY6G5C LY75 LYPD3 LYSMD4 LZTFL1 LZTS3 MADD MAEA MAMLD1 MAP2 MAP2K1 MAP2K2 MAP2K6 MAP2K7 MAP3K13 MAP3K3 MAP3K7CL MAP4K1 MAP7D1 MAPK7 MAPRE2 MARCKSL1 MASP1 MAST1 MBD3L4 MBP MCMDC2 MCU MCUB MCUR1 MDH1B MDM4 MEAK7 MED26 MEGF10 MEI1 MEPE MESP1 METTL13 METTL15 METTL17 MFN1 MFN2 MGAM MGAT2 MIA3 MID2 MIDEAS MIMS1 MIOS MKRN1 MLEC MLF2 MLH3 MLKL MMP25 MMP27 MOCS1 MPDU1 MPDZ MPRIP MPST MRAP MRGPRE MRGPRX1 MRO MRPL16 MRPL39 MRPL53 MRPS14 MRS2 MSTO1 MT-ND5 MT1M MT4 MTCH1 MTFP1 MTFR1L MTHFR MTHFS MTMR14 MTPAP MTUS2 MTX1 MUC16 MUC3A MUC5B MUC6 MVK MYC MYCBP2 MYCN MYF6 MYH7 MYH8 MYL12A MYNN MYO10 MYO18B MYO1C MYO1H MYO3A MYO7A MYT1L N4BP2 NAA38 NAA40 NAT1 NAV1 NAV3 NAXE NBAS NBEA NBR1 NCAN NCKAP5 NCLN NCOA1 NCOA4 NCSTN NDST4 NDUFA11 NDUFA5 NDUFA6 NDUFA8 NDUFAF2 NDUFAF4 NDUFAF6 NDUFB10 NDUFB4 NDUFS4 NDUFS7 NEFH NEK6 NEK7 NELL1 NETO1 NEU1 NEU2 NIBAN3 NID2 NIN NKIRAS1 NKIRAS2 NLRP14 NLRP4 NLRP5 NLRP7 NLRP8 NLRP9 NME3 NME7 NMRAL1 NOA1 NOBOX NOTCH2 NOX1 NPHS1 NPIPB15 NPIPB3 NPNT NPTN NRARP NRAS NRXN1 NSUN6 NTNG1 NUBPL NUDT1 NUDT10 NUDT11 NUDT6 NUP37 NXPH2 OCEL1 OCLN OCRL ODAD1 ODAD2 ODF2 OLFML3 OLR1 OPA1 OR10H3 OR13C2 OR2A14 OR2A4 OR2AG1 OR4K1 OR51B6 OR51F1 OR51L1 OR5A2 OR5AC2 OR5B2 OR5C1 OR5K1 OR8G1 OSBPL3 OSBPL7 OSGEPL1 OTOL1 OTULIN OXA1L P2RY11 PABIR3 PABPC3 PACS1 PANK4 PAPPA2 PAQR6 PAQR8 PARL PATL2 PAXX PBDC1 PCBP3 PCBP4 PCDH15 PCDH17 PCDHA13 PCDHA5 PCDHGA5 PCID2 PCM1 PCNT PCNX3 PCSK1 PCSK5 PDCD2 PDCD2L PDE10A PDE2A PDE3B PDE4DIP PDE5A PDE9A PDIA2 PDIA5 PDK1 PDLIM7 PDP1 PDSS1 PEAK1 PELO PEX11B PEX6 PEX7 PFN2 PGAP1 PGM2 PGM3 PGR PGRMC2 PHF1 PHF19 PHF7 PHKG2 PHOSPHO1 PIGG PIGK PIGL PIGS PIH1D2 PIK3C3 PIK3CD PIP4P1 PISD PJA1 PKD1L3 PKD2 PKHD1L1 PKNOX1 PLA2G6 PLAUR PLCB2 PLCE1 PLCG1 PLCH2 PLCXD2 PLD2 PLD3 PLEKHA6 PLEKHG4 PLEKHH1 PLEKHN1 PLOD1 PLOD2 PLPP6 PLPPR4 PLS1 PLXDC2 PM20D2 PMM2 PMS1 PMS2 PNKD PNMA8A PNMT PNPLA7 POLR2D PON2 POTEE POTEJ POU3F4 POU6F2 PPARD PPAT PPM1A PPM1F PPM1L PPOX PPP1R12C PPP1R13L PPP1R14A PPP1R15B PPP1R21 PPP1R35 PPP1R3C PPP2R2A PPP3CA PPP4C PPT1 PREB PREPL PRF1 PRKAA1 PRKAB1 PRKACB PRKACG PRKCI PROKR2 PROM1 PROM2 PRORP PROX1 PRPS2 PRPSAP1 PRR11 PRR36 PRRX2 PRSS16 PRSS3 PRSS53 PRTG PSMB8 PSPH PSTPIP1 PTGR3 PTOV1 PTPMT1 PTPN23 PTPRD PTPRZ1 PTRH2 PUS7L PYDC1 QNG1 QPCTL QRICH2 QTRT2 RAB11FIP3 RAB11FIP5 RAB13 RAB14 RAB18 RAB24 RAB29 RAB31 RAB32 RAB34 RAB35 RAB3B RAB3D RAB4A RAB5A RAB5B RAB6C RAB8A RAB9A RABL3 RAC3 RAET1E RAF1 RAG1 RALA RALYL RANBP17 RAP1GAP RAP2A RAPGEF3 RAPGEFL1 RASGRP2 RASIP1 RASSF7 RB1CC1 RBKS RBM43 RBM4B RBMXL1 RBX1 RC3H1 RCCD1 RCN2 RDH13 RDH14 RDH16 REEP4 REG3G RELCH REPS1 REV1 RFFL RFPL2 RFPL4B RFT1 RGP1 RGS12 RGS22 RGSL1 RHBDD2 RHEB RHOC RHOG RHOT1 RHOT2 RHOV RIBC2 RIMBP3 RIMOC1 RIMS1 RIN1 RIOK1 RMDN1 RNF112 RNF123 RNF126 RNF150 RNF17 RNF213 RNF32 RNF5 ROR1 RPEL1 RPGRIP1 RPS17 RPS27L RPS6KA1 RRAGA RRAGB RRAS RRAS2 RRM2 RSAD1 RSBN1 RTCB RTKN RTL5 RTN3 RUBCN RUBCNL RUFY1 RYR1 S100B SACK1G SACS SALL4 SAMD9 SANBR SARS2 SAT2 SCAMP3 SCCPDH SCGB1D4 SCN1A SCO1 SCO2 SCUBE1 SCUBE3 SDF4 SDHAF3 SDSL SEC23B SEC24A SEC61B SEH1L SELE SELENOP SEMA3E SEMG1 SEPHS2 SERPINB3 SERPINB6 SERPINH1 SETD5 SF3B6 SFXN1 SFXN2 SFXN4 SGK3 SGMS1 SGPL1 SGSH SH2B2 SH2D3A SH2D3C SH2D4A SH3BP1 SH3RF1 SHCBP1 SHCBP1L SHMT1 SHPK SHROOM1 SIK3 SIPA1L2 SIPA1L3 SIT1 SKIC2 SKIC3 SKOR1 SLAMF7 SLC12A5 SLC12A7 SLC15A4 SLC15A5 SLC16A1 SLC22A9 SLC25A10 SLC25A12 SLC25A15 SLC25A18 SLC25A19 SLC25A20 SLC25A21 SLC25A22 SLC25A24 SLC25A25 SLC25A26 SLC25A27 SLC25A29 SLC25A30 SLC25A32 SLC25A35 SLC25A36 SLC25A4 SLC25A40 SLC2A1 SLC2A14 SLC30A1 SLC35B2 SLC35E1 SLC35F6 SLC38A10 SLC38A8 SLC39A7 SLC39A9 SLC3A2 SLC44A3 SLC47A2 SLC4A10 SLC51A SLC5A3 SLC67A1 SLC6A1 SLC7A5 SLC9A1 SLCO2B1 SLIT1 SLIT3 SLITRK3 SLU7 SMAD1 SMAD3 SMAD5 SMG7 SMG8 SMYD3 SMYD5 SNAI3 SNAP47 SNX27 SNX31 SNX6 SNX8 SORL1 SOS1 SOX5 SP1 SPAM1 SPAST SPATA31A1 SPATC1 SPATS2L SPEG SPESP1 SPI1 SPINT1 SPMIP7 SPNS1 SPO11 SPRY1 SPTBN2 SPTBN4 SPTLC1 SPTLC2 SRD5A1 SS18L2 SSC5D SSR1 SSR3 SSR4 STAB2 STAM2 STAT1 STAT2 STBD1 STH STIM2 STK26 STK31 STK32C STOM STOML1 STRN3 STX17 SUFU SULF1 SUN1 SVEP1 SWAP70 SYCP1 SYCP2 SYK SYNE2 SYNGR3 SYT6 SYT8 SYTL3 TAB3 TACC2 TADA2A TAF1C TAFA4 TAL1 TAMM41 TANC1 TARS3 TAS2R16 TATDN3 TBC1D10C TBC1D22B TBC1D23 TBC1D4 TBC1D8 TBC1D9B TBCK TBXA2R TC2N TCAF1 TCIRG1 TCP11L1 TDRD12 TDRD3 TDRD6 TDRD7 TDRKH TEC TECPR1 TENM2 TET1 TFB2M TFCP2 TG TGM4 THAP3 THBD THEM6 THEMIS2 THSD7B THTPA TIMM17A TIMM17B TIMM21 TIMM23 TIMM29 TIMMDC1 TJP2 TLR6 TLR7 TLR9 TMCO1 TMED1 TMED10 TMED3 TMED5 TMEM11 TMEM126A TMEM165 TMEM170B TMEM177 TMEM18 TMEM223 TMEM273 TMEM33 TMEM41A TMEM45A TMEM68 TMEM70 TMEM9 TMEM97 TMLHE TMPRSS3 TMPRSS4 TMPRSS5 TMT1A TMTC2 TMTC3 TMUB1 TMX3 TNFRSF25 TNIP2 TNK1 TNPO2 TNS2 TOGARAM1 TOMM22 TOMM40L TOR1AIP2 TOR3A TP53BP2 TPP1 TRADD TRAF3 TRAF3IP2 TRAF4 TRAF6 TRAFD1 TRAK1 TRANK1 TRAPPC1 TRAPPC10 TRAPPC11 TRAPPC3 TRAPPC5 TREX1 TRIM14 TRIM22 TRIM31 TRIM35 TRIM37 TRIM4 TRIM41 TRIM43B TRIM49D1 TRIM50 TRIM54 TRIM65 TRIM69 TRIM72 TRIP11 TRIP13 TRIP6 TRMT10C TRMT112 TRMT61B TRNP1 TROAP TRPM3 TRPM5 TRPV3 TSC1 TSLIG3C TSPAN12 TTC21A TTC7B TTLL5 TTLL6 TUBA1A TUBA1B TUBA1C TUBA4A TUBB1 TUBB2B TUBB4A TUBB8 TVP23A TWIST2 TXLNB TXNDC9 TYMS UACA UBA7 UBE2R2 UBE3A UBR2 UBXN6 UCHL3 UCMA UFSP2 UGGT1 UGGT2 UGT1A3 UGT2B17 ULBP2 ULK3 ULK4 UMPS UNC5CL UPRT UQCC2 UQCRFS1 UROC1 USF1 USH2A USP25 USP43 USP6 USP9Y VAC14 VANGL2 VAT1 VAV3 VEGFC VMP1 VN1R5 VPS13A VPS29 VPS35L VPS41 VPS4B VPS52 VWA8 VWC2 VWF WDFY3 WDR35 WDR37 WDR44 WDR45 WDR54 WDR72 WDR90 WDTC1 WFDC11 WNK2 WNT10A WNT4 XDH XYLT1 YAF2 YBEY YIF1A YIPF5 YIPF6 YME1L1 ZAN ZAR1 ZBED1 ZBTB12 ZBTB18 ZBTB34 ZBTB8A ZCCHC10 ZCWPW2 ZDHHC17 ZDHHC3 ZFAND1 ZFP57 ZFX ZFYVE16 ZFYVE26 ZFYVE9 ZGLP1 ZGRF1 ZNF200 ZNF212 ZNF221 ZNF227 ZNF236 ZNF276 ZNF436 ZNF438 ZNF44 ZNF490 ZNF528 ZNF529 ZNF544 ZNF568 ZNF573 ZNF616 ZNF621 ZNF628 ZNF672 ZNF704 ZNF717 ZNF730 ZNF750 ZNF782 ZNF827 ZNF831 ZNF837 ZNF844 ZNF875 ZNF883 ZNFX1 ZNG1F ZSCAN4 ZSCAN9
Column: NIHMS1517596-supplement-7.xlsx-BioID_common-1682_elements_included_exclusively_in_SFB
Caption: showed significant overlap with iPOND data from two different groups (Figures S2G and S2H; **Table S6**)

Genes (52): CHAF1A CHAF1B CHTF18 CUL4B DDB1 DHX15 DHX9 DNMT1 ENO1 EWSR1 FANCD2 FEN1 FUS G3BP1 GAPDH HSP90B1 LDHA LMNA MCM4 MCM7 MDH2 MSH2 MSH3 MSH6 NSD2 OTUB1 PARP1 PCNA PDS5B POLD1 POLD2 POLD3 POLE PPIA PRDX3 PRDX6 PRKDC RFC1 RFC2 RFC3 RFC4 RFC5 RPA1 RPA2 RUVBL2 SMARCAD1 SNU13 TP53 TPI1 XRCC5 XRCC6 YBX1
Column: NIHMS1517596-supplement-7.xlsx-SFB_common-52_common_elements_in_SFB_BioGrid_Mol_cell_and_cell_reports
Caption: showed significant overlap with iPOND data from two different groups (Figures S2G and S2H; **Table S6**)

Genes (20): CCND3 CCNE1 CCNE2 CDC6 CDKN1A DCTPP1 ITCH KAT5 KCTD10 KMT5A MAPK15 MCL1 MME PARP10 PPP1CC RAD23A SIVA1 SKI STK39 WWP2
Column: NIHMS1517596-supplement-7.xlsx-SFB_common-20_common_elements_in_SFB_and_BioGrid
Caption: showed significant overlap with iPOND data from two different groups (Figures S2G and S2H; **Table S6**)

Genes (37): ANXA2 APEX2 BABAM1 CCNA2 CCNB1 CDC20 CDC27 CDC45 CDK2 CDK4 CDK5 CDKN2A CHEK1 CLSPN CUL1 CYFIP1 DMAP1 DTL EEF1A1 FANCE HDAC1 HK1 HLTF HUS1 PCLAF PFKM RAD51 RAD9A RPA3 RPSA SHPRH SLX4 SPRTN WARS1 WDR4 WRNIP1 ZRANB3
Column: NIHMS1517596-supplement-7.xlsx-SFB_common-37_common_elements_in_SFB_BioGrid_and_Mol_cell
Caption: showed significant overlap with iPOND data from two different groups (Figures S2G and S2H; **Table S6**)

Paper: PMC6364303 (part 2 of 6)
